Gene lists read by software from the paper's tables and supplementary files (Rummagene). Names were converted to human gene symbols, whatever the organism studied; row order is not kept.

Genes (75): ADORA2A, ARG1, BTLA, BTN3A1, BTN3A2, CCL5, CD27, CD274, CD276, CD28, CD40, CD40LG, CD70, CD80, CTLA4, CX3CL1, CXCL10, CXCL9, EDNRB, ENTPD1, GZMA, HAVCR2, HLA-A, HLA-B, HLA-C, HLA-DPA1, HLA-DPB1, HLA-DQA1, HLA-DQA2, HLA-DQB1, HLA-DQB2, HLA-DRA, HLA-DRB1, HLA-DRB5, HMGB1, ICAM1, ICOS, ICOSLG, IDO1, IFNA1, IFNA2, IFNG, IL10, IL12A, IL13, IL1A, IL1B, IL2, IL2RA, IL4, ITGB2, KIR2DL1, KIR2DL3, LAG3, MICA, MICB, PDCD1, PDCD1LG2, PRF1, SELP, SLAMF7, TGFB1, TIGIT, TLR4, TNF, TNFRSF14, TNFRSF18, TNFRSF4, TNFRSF9, TNFSF4, TNFSF9, VEGFA, VEGFB, VSIR, VTCN1
Column: JCMM-24-7767-s003.docx-0-gene
Caption: 26 we retrieved immunomodulatory genes from TCGA and 78 IMs were listed in Table **S1**  Table S1  Click here for additional data file

Paper: PMC7348174
